Paper: PMC9967311
Source: Rummagene, which extracts columns of genes from supplementary tables. Genes are given as human symbols even where the study used another organism, and not in the table's order.

Column: ijms-24-03285.nxml--Symbol
Caption: interactors at 5 min and 3 proteins at 60 min, but with low confidence (**Table 2**)  Proximity labeled proteins that were not considered to be high confidence β-arrestin1-interacting proteins. Proteins are classified based on their functional annotation. The abundance ratios are the average from three independent experiments ± the standard deviation. One asterisk (*) indicates proteins identified at 60 min of CXCL12 stimulation and in one biological replicate. Two asterisks (**) indicates proteins identified in one biological replicate. Three asterisks (***) indicates proteins identified at 5 min and 60 min of CXCL12 stimulationActin Cytoskeleton and Cell MotilityARAP1SPAG1DSC1NEXNFMNL1CD44CAP2Membrane TraffickingHPCAL1Protein Quality ControlTranslation RegulationCUX1LCMT2ZNF622WDR33RPL37Epigenetic RegulationANP32ECytoskeleton OrganizationFLJ61294
Genes (5): BZW2, DHCR24, SNX9, SYNPO, TAOK1

Column: ijms-24-03285.nxml--Functional_Annotation
Genes (14): ARAP1, RPL37, DSC1, SPAG1, WDR33, FMNL1, CD44, NEXN, ZNF622, CAP2, ANP32E, HPCAL1, LCMT2, CUX1
